Paper: PMC12027037
Gene lists read by software from the paper's tables and supplementary files (Rummagene). Names were converted to human gene symbols, whatever the organism studied; row order is not kept.

Column: ijms-26-03509.nxml-Table_1-Gene
Genes (40): ACVRL1, APC, AR, ATP7B, BMPR1A, BRCA1, BTD, CALM1, COL3A1, FBN1, GAA, GLA, HFE, HNF1A, KCNH2, KCNQ1, LDLR, MEN1, MLH1, MUTYH, MYH7, NF2, OTC, PKP2, PTEN, RB1, RET, RPE65, RYR1, RYR2, SCN5A, SDHD, SMAD4, STK11, TNNT2, TP53, TSC1, TTR, VHL, WT1
